Paper: PMC9205547
Gene lists read by software from the paper's tables and supplementary files (Rummagene). Names were converted to human gene symbols, whatever the organism studied; row order is not kept.

Column: 41598_2022_14231_MOESM2_ESM.xlsx-Sheet1-gene_name
Caption: Supplementary Information 2
Genes (141): ACTN4 ALDH3B1 AMFR ANO6 ARF1 ARF6 ARHGDIB ATOSB ATP1A1 ATXN7L3 B3GNT5 BCAP31 BCL3 BLOC1S1 BTD CALCOCO1 CAMKK2 CCND2 CD53 COLGALT1 COTL1 CSF2RB CTNNA1 CTNNB1 CTSD CXCL8 DDX17 DDX6 DNTTIP1 EAF1 EDF1 EEF1B2 EIF3E EIF4A2 ELOB EXOSC4 FAM107B FCGR3A FCGR3B FCN1 FFAR2 FGR FLOT2 FOS FOXO3 GLB1 GLRX GPAA1 GYG1 H2AC7 HADHA HLA-B HLA-C IDI1 JPT1 KLHL24 LAMP1 LIMK2 LIPA LRG1 LRRK2 M6PR MAP2K3 MARCHF6 MEGF9 MKRN1 MMP25 MS4A4A MSL1 MXD1 MYL12A MYL12B NCF4 NCOA4 NEMF NOMO2 ODC1 PADI2 PARVB PCBP1 PFKFB3 PGLS PHC2 PIK3IP1 PIM3 PLD3 PPP1CA PPP1R18 PUM2 PYCR2 PYGL RAB6A RASSF2 RBM3 RETN RHOG RNPS1 ROPN1L RPL29 RPL3 RPL35A RPLP0 RPS14 RPSA RRAGD RTN3 S100A12 S100A4 S100A6 S100A8 SAMM50 SLC44A2 SMARCD2 SNN SNRNP27 SNRPB SNX3 SOCS3 STARD7 STOM STOML2 SUMO2 SUPT4H1 SUSD6 TBC1D10C TLN1 TNFRSF1B TNFRSF8 TPM3 TRAFD1 TRIB1 TRIM22 TUBA1C UBE2H UBE2J1 UBP1 UBXN6 UQCRC1 XRCC5 ZNF217 ZYX

Column: 41598_2022_14231_MOESM4_ESM.xlsx-Sheet1-gene_name
Caption: Supplementary Information 4
Genes (142): ABCB10 ACSL6 ACTR2 AGO2 ALDH3B1 ALG1 ALPL ANKRD27 ANO6 AP2B1 AP2S1 ARHGAP45 ATF4 ATP13A2 ATP6V1C1 ATXN7L3 B4GALT1 BPNT2 BTF3 CALCOCO1 CASP3 CCNYL1 CD4 CDK14 CEP20 CGAS CLTA CMIP CORO1C DAB2 DCAF7 DHX16 E2F4 EEF1A1 EIF2B1 EIF3H EPG5 FAXDC2 FKBP5 FLNA FLOT1 FNBP1 FNIP1 FOXO4 GIMAP8 H3-3A HADHA HBB HBD HLA-DPB1 HNRNPF HSP90B1 HSPA8 IKZF1 IL27RA ILRUN ITGB1 KAT7 KIAA0930 LHFPL2 LITAF LMF2 MAGED2 MAP4 MARCHF2 MED12 MIGA2 MMRN1 MNDA MTMR4 NAA50 NDUFA13 NOP53 NPM1 NRM NUBP1 NUS1 PARVB PCGF5 PFN1 PGPEP1 PIGS PLBD2 PLEK PMM1 POGK PPP1CA PPP1R18 PPP1R7 PROS1 PSTPIP2 PTGES3 PTPN11 RABAC1 RAPGEF6 RBM47 RETN RNF220 RPL10A RPL39 RUVBL2 SAMM50 SART3 SEC14L5 SELPLG SF3B2 SF3B3 SIGLEC14 SIGLEC5 SLC1A5 SLC25A24 SLC25A39 SLC66A2 SMARCC1 SMS STOM TC2N TMA7 TMEM9B TOB1 TOMM22 TRAK2 TRIM35 TSC22D3 TUBA4A TUG1 UBE2O UBE3B UBE4A UBP1 UBXN2B UFC1 UHMK1 UNC119 USP38 VARS1 VAT1 VCL VCP ZC3H7B ZCCHC17 ZNF641
